Gene lists read by software from the paper's tables and supplementary files (Rummagene). Names were converted to human gene symbols, whatever the organism studied; row order is not kept.

Genes (1008): SSH1, THRB, UBAP1L, ZNF333, GLRX2, WDR62, MICALL1, ACAD10, PRAF2, FOXC1, RAB25, DPP4, PUM1, SLC6A9, NOA1, MBTD1, DUSP2, BICDL2, HOXA3, CNN3, PWWP3B, MYADM, MUC1, MCFD2, IL20RB, RGS2, ZNF397, TSPAN4, TRABD2B, C8orf33, ABCD1, HEATR1, RAB3B, DEGS2, IKBIP, BHLHA15, MEF2C, BCL2L1, NFE2L3, ANXA5, TMC6, SCARA3, LRRC15, BCAM, SLC1A4, MSRB2, PYGL, IL17RD, TMEM98, PTTG1IP, MAT1A, SLC43A2, MICAL1, ARF4, SLC2A1, COPG2, CRLF1, ACTR3B, NEDD9, B4GALNT1, CCND3, GCAT, FUT8, RNF19B, DMTN, CALM3, ZNF185, ITGB5, ZNF516, GBX1, LGALS1, CORO6, ERFE, CACNB4, HIVEP3, MRC2, CRABP2, GAREM1, DRAP1, AREG, LAMB1, ANXA10, GCNT3, BCL9L, COCH, MYBL1, FBXO2, EREG, S100A4, KLF2, YBX3, GCN1, ARSI, GAS2L1, ATP6V0E1, RNF141, CYB5R3, COL9A2, TNS1, TNFAIP2, RASL10A, PTPN14, PACSIN1, C2CD4D, KLHDC8B, ZWINT, NPC2, FN1, RAC2, PDCD4, LDLR, STING1, UCP2, DGKG, TBC1D19, CD59, SEMA7A, ZBED2, INHBB, DOK7, CCND1, DYSF, ATOX1, ILK, NFIB, OCLN, ACP2, TRIB1, SH3BP4, SAMD3, CLDND1, CDKN2C, PDLIM2, LASP1, OVOL2, IRAK1, MELTF, SMAD6, RUNX2, PCDHGB7, RPS6KA3, MAMDC2, FN3K, MEIS3, SLC1A3, PPP1R3G, GPC1, PLK2, MIA, VTI1A, MEAK7, TNS3, ALPP, TINCR, ACVRL1, ZBED4, DCUN1D3, KRT8, GEMIN5, PDCD11, S100A3, BTBD6, PHLDA3, RAPGEF1, CPTP, PDK4, MTARC1, UNC13A, WTIP, UBASH3B, PARM1, LAPTM4B, PIGY, SLC36A1, DCLK1, NAT10, E2F5, CRIP1, NT5DC4, SLC25A44, ITM2C, CAMK2N2, NMNAT2, CDC42EP2, HCFC2, PLEKHH1, ACSL5, TPST1, ABCB6, SORD, MBNL3, PLEKHG2, ZDHHC22, KIF3C, MID1, CDA, LZTS1, HOXC6, ARRDC4, ICAM1, LARGE1, PALLD, HTR1D, STRA6, CELSR1, CLCN4, FAM43A, PALM3, KLK6, KRT81, WNT5B, CAPS, SH2D3A, LOC105377015, POPDC3, CCDC33, EPS8L3, DHX33, TIMP2, HOXB4, GRIN2B, PSMB4, CPOX, MTUS1, WNT7A, PAG1, MSRB1, VSIR, CIB2, THBS1, NIBAN1, HES2, TNS4, RHOC, PLEKHD1, GCHFR, UBTD1, TMEM200A, SYNC, SERPINE2, ADCY9, HIPK3, ORMDL2, SEPTIN4, EPHX2, SAMD4A, LAT2, WFS1, TPRG1L, PTP4A1, TUBB2B, SLC40A1, ZNF462, HAS2, SMIM3, ILDR1, GPR15, H2BC12, NEBL, VGF, CDKN2D, ULBP2, PRAG1, CCDC97, DRD1, FBLN1, TIPE3, SLC7A11, PLXNA3, HEG1, PEAK1, GPX8, FOLR1, ADRM1, AXL, IQGAP3, SDC1, LGI3, LRPPRC, KLRC3, SEC14L2, HNF1B, COX18, CHST1, ZNF608, PLXNA1, URB1, RAB15, BTD, PIK3R3, LMF2, AXIN2, RAPGEF5, TRIML2, RNF144B, FAM162A, KYAT1, SOCS3, PARVA, CTNNB1, DKK1, FOXD1, STAT5B, DAP, LYL1, MAPK8IP2, RAET1L, TMEM151A, KLRC4-KLRK1, BLVRB, MAPK8IP1, GART, TOM1L2, HYI, FOSL1, NUP160, SCN4B, DUSP6, MKX, ALDH18A1, ASNS, H2AX, SOX12, ST3GAL2, PFAS, PDLIM7, TSEN2, NFATC2, SAMD13, BMP7, CDK2AP2, SNTB2, SERPINA1, SPARC, PLOD3, MEA1, DRAXIN, HK2, TBC1D2, FRMD3, TMEM106A, ACBD7, SLCO1B3, RAET1G, ALS2CL, SLC7A2, MOXD1, BZW2, ODAD2, JAG1, PCDH7, SLCO1B1, CHRD, SAMD12, MARS2, F3, UBE2D4, VASP, ZFAND2A, H3-3B, NOTCH3, PSD3, MCAM, PLEC, ARL4C, SCUBE1, RBBP8NL, MYL6, ITGB4, FAABTP, HOXB8, KLK10, TUBB6, RHOBTB1, ZNF589, RPS6KA2, SLC18B1, PDGFB, AMN1, CPNE2, CA8, TUBA1A, CKMT1B, VMAC, GNAI1, CENPO, GOLGA7B, TACSTD2, ECM1, ZIC2, KICS2, RAMAC, SLC39A13, FHL2, TTC22, PRKDC, TTC7A, TNNC1, SMAD7, SCN1B, EFTUD2, GLIS3, TTC9, WNT7B, SLC38A2, KRT7, OSGIN1, LYPD3, FXYD5, MUC13, SCG2, TNFRSF6B, ID2, S100A11, ANK3, SORBS3, WDR12, EMP3, DHRS2, COL6A1, PFKM, TINAGL1, EGR1, PAM, EGLN2, CHPF2, PRSS33, MC1R, SLC38A12, LTBP3, DNAJB6, INSYN1, CEMIP2, MYLK, WWTR1, CST6, COL4A5, IARS1, CAVIN1, WDR35, JUNB, B3GALT5, DOCK5, ANKRD13B, SELENOS, PNMA2, RET, FOXO1, RSRP1, FBXO32, SBF1, TBC1D16, C19orf33, CDC42BPA, HSPG2, TGFB1I1, PMP22, HIGD2B, TRAP1, DNAJB2, HS3ST1, SACK1H, ALPG, DYNLL2, CEACAM1, PTPRM, RNF13, ZBTB4, IGSF5, CD63, AFAP1L2, VDR, NTN4, PLA2G6, LEPROT, COL13A1, TMPRSS5, CMTM6, FSTL3, BORCS8, POLR1G, ADAMTSL5, SH3BGRL3, APLP1, FAM222A, PLPPR4, CHMP6, RTN4R, PIK3AP1, ANKZF1, MGLL, PRSS23, SEMA3C, ADAT2, PXDN, ATP6V0A4, CR2, CCN2, TSC22D1, MGAT4A, MMRN2, SH3BGRL2, PCYT2, ILDR2, STK39, WNT9A, CYP24A1, SAT1, FGFR3, MICA, PCDH1, CSPG4, CACNA1G, CLIC3, RILP, WNT6, GPR87, CCDC102A, PLA2G4A, CPA4, PROM1, SERPING1, CENPM, DBP, MRPS30, MDN1, GPAT3, TIAM2, FAM117B, PRICKLE1, ANKRD13A, VSNL1, APOBEC3C, CTSD, GPR162, FOS, ZNF358, RBPMS, PAX2, ADGRF1, PLEKHA6, ANO1, EBPL, DCTN3, TUBB2A, PRSS12, ATG12, MIEN1, COLGALT1, MISP, CLTB, GRB7, PKIB, SLC19A2, SDC3, GLI2, PEA15, CTSZ, NCEH1, TCF7L2, H3C1, JPH1, PCDHB13, EEIG1, DLK2, KIRREL1, EVA1B, SMPD1, NGFR, DDX60L, CSRNP3, CHRM1, TM2D2, GALNT14, DES, DENND2A, RBM28, TBC1D30, CAVIN3, S100A10, TGFBI, CRIP2, ZNF365, MAP3K1, SP5, PIMREG, ADGRG1, KLF10, DCBLD2, ANKRD1, ADGRV1, MAML2, DUSP1, HEPH, ARL8A, CHST4, NOTUM, ICAM5, NR4A2, GPRC5A, UBE2C, GPER1, MGST1, ARHGEF40, WIPF3, DENND2B, POPDC1, RAP1GAP2, KLRC2, TMEM92, CD24, A4GALT, NPEPL1, SETDB1, CD9, KIAA1958, ZNF512B, MPP7, ITGA9, SUSD1, SOX4, SPSB1, NEO1, GRB14, L1CAM, IGSF9, CSF1, SLC2A3, EPRS1, SNTB1, MAP3K5, NPAS2, CALM2, SCNN1A, APOBEC3G, SLC35F6, GPR63, WNT3A, HAS3, INPP4B, SYNE3, BCL7C, SHC1, POLR1B, CHD4, MSX1, AP3S1, ELP2, AAK1, BEX2, OR51B2, LCTL, CYB5R1, NANS, ZNF772, ENOSF1, ZNF426, CACNG6, PXDC1, FBN1, SPRY4, MAPK4, TBX21, LOXL2, SORT1, SERPINE1, CGB2, ADAMTS2, MT1F, FGFR1, SATB1, CDK5RAP3, GATA2, ARHGAP45, SELL, CYP2S1, ABCC2, LARS1, KDM5B, MOK, LMAN2L, STEAP1, CAD, CASD1, FAM13A, AK1, AFMID, TMEM270, NFIA, BAMBI, PTH1R, TMEM171, SH3TC2, EFNA5, TTYH3, CSRP1, FPR1, KATNAL1, TGM2, H2BC14, SKIDA1, SDC4, GSR, DPYSL2, RGS9, IFI6, KLF4, RFX3, ERVMER34-1, IRAG1, FZD3, NFE2L1, CHCHD10, SORBS1, MAL2, SLC12A4, SNRNP200, ANKLE1, SHB, SECTM1, CDKN1A, NKX3-2, KRT80, IL17RB, SLC9A1, XDH, SLC68A1, FARSB, NWD1, KIF12, FOSB, FBXL20, LTBP2, DAG1, C1R, GAS7, VWDE, MT-ND1, MRI1, TGFB1, NPTXR, CREB3, HOMER3, MACC1, TSPAN18, FBLN5, EPS8L2, MSX2, LTA4H, HSPB8, C2orf68, DLX3, ZP3, CRAT, SERINC2, PASK, CRIM1, SLCO5A1, PRF1, HSP90AB1, DHX32, MGAT5B, KITLG, BBS10, MMP19, TCN2, CD79B, MPLKIP, EHF, RND2, CD47, EXOC7, SULF2, CLU, MCM7, PDLIM5, LAMP2, FHIT, PTGS1, ADRA1B, TMEM184B, TMEM59L, KIAA1549L, STK17A, RAB35, MYC, EPDR1, PYGB, PLEKHO2, PIK3C3, PGF, SERPINH1, TENT5B, TRIM16, HYAL3, DOCK4, TOR4A, PHKA1, PAPSS2, HM13, ANO4, MYB, ACP7, UBE2A, EML1, SLC16A9, ADGRA2, LIMD2, ALOX15, INTS10, HOXB9, AMOTL2, DACT1, SPRY1, PROM2, LAMP3, PAICS, CHD5, NF2, HTR7, MAOB, GADD45B, ZFYVE21, LTBR, FGF19, CCNJL, RGS16, AQP3, SLC35D4, HILPDA, ZNF703, ALDH1A3, CMTM7, TIMP3, PCBP4, MXI1, PER1, VIM, LMO4, POLR3G, L3MBTL3, LOXL4, ATG2B, MDGA1, P2RX5, RBMS2, HERC1, ARC, SUPT4H1, KIFC3, NAV3, EHD1, PELI1, LIMS2, APOBEC3D, TAGLN2, HMCN1, JDP2, HR, CKS1B, DDN, DMBT1, CCL26, CDCA3, CDH15, RCBTB2, NR1D1, NPTN, STC2, DDX24, PCYT1A, ZNF8, PDLIM1, HAGHL, KRT16, ITGA3, OSBPL3, TGIF2, AHI1, ERLN, OLFML2A, MYL9, EHD2, ICA1, HMGA2, COX6B2, CBR3, RPS4Y1, STX11, CKMT1A, SPRED3, ARL4D, IPO11, H2AC14, ECE1, ZCCHC24, SYNGR3, MLPH, IGFBP6, HOXB7, NTN1, FHOD1, FSTL1, GNA15, FAM110C, MATN2, LONRF3, ZBTB18, SLC37A2, TJP3, FRRS1, TM4SF18, INS-IGF2, FXYD6, STXBP6, LCK, NAGK, TUFM, S100A2, WDR3, SEMA3B, KLHL5, SEMA3A, SGK1, PLEKHS1, GAB2, MRGPRF, ATP8B3, CYP26B1, SUSD2, PMEPA1, GIPC1, RSAD1, ABTB2, WNT11, TRAK2, ST6GAL1, AJUBA, TMSB4X, IL32, FMNL3, CUEDC1, FOCAD, KRT18, CCNB1IP1, UNC13D, FOSL2, ATP6V0E2, FZD6, LRP1B, BMP1, ZNF385A, P2RY6, PTK6, RAMP1, AMIGO3, SHF, TMC5, ANKRD22, ESAM, ACTN1, TNFRSF12A, STEAP3, CLIC4, FLRT3, DPM3, PPME1, TMEM139, PSMC5, GNA11, SYK, PALM2AKAP2, C1QTNF2, NCBP2AS2, GOSR2, UCN2, ABHD14B, OR51B6, MTHFD1, EGF, ANXA6, DIMT1, SOX13, FBLIM1, TCP11L2, ZYX, IL1R1, CITED1, DDB1, PDE3B, IFIT1, MYH15, SYNM, EXO5, C1orf210, RBM24, SYDE1, AIFM2, NPNT, RUNX1, SEMA6A, LIPG, COL6A2, HUWE1, DNAH3, ROBO4, S100A14, CAPN6
Column: 41467_2022_29309_MOESM4_ESM.xlsx-Sheet1-Supplementary_Data_1_mRNAs_differentially_expressed_in_Pum1-_-_HCT116_cells
Caption: the molecular mechanism underlying the PUM function in CRC, we analyzed the transcriptome of Pum**1**  Supplementary Data 1

Genes (1954): CAV2, CKMT1B, BCAP31, LAPTM4A, TXNL1, MB21D2, TM4SF18, CIBAR1, FAM162A, DPH2, CCDC82, EXOC6B, CLNS1A, SERPINE1, EPPK1, CCT2, TSPAN13, ISOC1, NUMB, KRTCAP3, PUS3, PHLDB2, BAZ1A, PNP, ACAP3, TINF2, ABHD14B, C2CD4C, ITGB5, WIPF2, SPTBN1, NPHP4, AMN1, WDR37, ZSWIM7, CPT1A, TRMT10C, WDCP, AGA, OVCA2, IPO11, UAP1, SLC7A1, SSB, NDUFS3, WDR18, NAT10, VTI1B, NDUFA8, MIF, ZFPL1, LPCAT2, TCIRG1, PERP, LIMS1, ETFA, EVA1B, VMA22, MYO1C, CKAP2L, CEBPZ, YRDC, NDUFAF4, MSN, SAMD4A, ARL1, SNRPD2, BCL2L2, CEP57, RUFY2, FBXO31, TAGLN, TSTD1, TMEM141, AACS, MMAA, PPL, SORL1, HMGN5, LSM14A, ASMTL, NOM1, RPS16, ANO1, PDCD4, BPNT2, PALM, CLASP1, POLR3B, MLPH, NIBAN1, PRXL2A, DNAJC1, DOCK5, PLD1, ACSL5, PAICS, MRPS16, TMED9, LIN37, SACM1L, RPL24, AASS, JADE1, SLC25A22, PCBP4, SDHC, SVIL, SERINC1, C1orf226, ACSF2, ITGAV, IQGAP3, ZDHHC5, GLS, SLC25A30, NDUFA13, SEMA7A, ZDHHC20, GPATCH4, REEP6, MED22, CECR2, THOC3, SNX3, LRWD1, EPDR1, ARHGAP45, POLR1G, GIT2, FRAS1, DCBLD2, SSNA1, ORC3, FGFR4, STEAP1, SRPK2, SLC9A6, PGM2L1, SCRN2, RUNX3, LAGE3, PARVB, CRIP1, RILPL1, MRPL1, PRPF19, DHX34, MTMR10, HSD17B11, FAM199X, PRF1, SCD5, SYT1, SFN, PARN, PLPP6, DNAAF2, NDRG2, EIF5A2, DUSP6, CNKSR1, GNPDA1, HDAC2, GBE1, RHEB, GZF1, ITGA6, FBXO44, FKBP4, WDR4, PDE12, NGDN, IGF1R, DPCD, CLPP, NOC4L, RPL34, PLCG1, STXBP5, TDRD7, FTSJ3, FLII, ZNF830, SLC2A1, RSL1D1, PDCL3, MAN2B2, NAT14, ACTN4, ODC1, NSUN4, MAP7D1, MARCKSL1, CDCA2, SLC9A7, IRS1, WDR1, RPS4X, UTP23, ORC4, SLC20A2, DLGAP5, MARF1, COL13A1, F5, MRI1, CPEB4, GSR, NUCLEOLIN, SBF1, ZBTB39, PPME1, SMURF2, BZW1, PIP4K2A, PRMT3, HDDC3, ITGB4, DHX33, KITLG, MID1, GYG1, MALT1, SRPRA, DDX24, SPRYD4, S100A14, MCM6, RRAS, STIM1, PAPSS1, EEF1AKMT4-ECE2, EXTL3, LDLRAP1, GEMIN5, CTH, PRMT2, EHBP1, PHGDH, FOSL1, VWDE, CLUH, NEIL2, SLC12A4, SLC7A11, PEBP1, TRMT61B, UBE2J1, HSPA4, HMGXB4, PPM1G, LAMB1, ARHGEF17, EREG, AHNAK2, S100A16, TES, CLIC4, PRRG1, TRAPPC14, USP42, ZWINT, PHB1, WDR25, ADAM19, MID1IP1, FAM110C, H1-2, SYVN1, PRKAA1, EEF1B2, NTSR1, CA8, PTTG1IP, TTC27, NAV3, HNRNPUL1, NUCB2, SMAD2, ME1, RRP1B, DCUN1D4, ARL4C, JOSD2, PUM1, NFKB2, THNSL1, CTDSPL, TIMM8A, ATL3, RANGRF, PPP2R1B, PEAK1, NUDT16L1, CCDC124, TGOLN2, ATP13A2, NUMBL, AGGF1, GLT8D1, MACROD1, FHOD1, B3GLCT, TENT2, HNF4A, CDK5RAP3, IFT27, RAB20, MPHOSPH6, RCC2, SOX9, RPL5, PSMB9, VPS45, NIT2, IFI35, FERMT1, HNRNPAB, METTL8, SLC19A1, FAM111A, AJUBA, PDCD5, SGO2, OSBPL2, IFIT1, RPL12, RAB27A, ATIC, ESF1, TYMP, ANO6, NCAPD3, FERMT2, MOCS2, AGPAT1, ACP2, CCDC88A, ADAM9, LMAN2L, MFSD8, PDLIM2, SAMD1, PIP4P2, F3, BLVRA, HBA1, PISD, HTATIP2, ELFN2, ENY2, DRAM2, FH, NME1, RUVBL2, SCD, PARP1, GULP1, PDLIM1, SLC25A6, CCT5, DCAF1, BRMS1L, CMTM7, ERBIN, SNRPA, KDM2B, CHCHD2, DNAAF5, SPAG1, BCAM, HIF1AN, RFK, AMDHD2, CDCA3, IMPA2, ZNF444, MACF1, TRIM47, GAS2L3, ZDHHC6, FHIT, EI24, LIG1, BOD1L1, NMD3, SHTN1, PASK, EPS8L1, SLC17A5, MGST1, TBC1D4, RNF181, PHC3, MAGEB1, LSM12, PPP1R12A, EIF2B5, PROM1, PTBP1, C1orf50, SLC18B1, OR1M1, PTPRS, TMEM245, GLCE, FAM168A, ARSA, UTP11, MRPS30, MAK16, AAMP, OSGEPL1, BCL2L1, SUMF2, RPS25, CRIM1, TARS2, CALB2, POLR1E, SINHCAF, PMPCB, NES, ACAT1, PPP1R37, GDA, CALU, PHLPP2, CSPG4, CYB5R1, PABIR2, CERS5, U2AF2, FBXL17, PPM1B, BMP2K, TRIB1, CASP10, ANK3, CDKN1A, DAB2IP, PPFIBP1, CUTC, ZNF185, SPRED1, MRC2, SUSD2, WDR3, DMTN, SDHB, CEMIP2, PAPSS2, RBM3, RAB11FIP1, PIP4P1, PAQR7, SQSTM1, NDFIP2, CHP1, TLCD1, RBM28, STX12, FBRS, L3MBTL3, DENND5B, CCT7, TMOD3, NF2, THEM4, OSBP, PLG, TSC22D1, TRMT5, EPS8L2, LPGAT1, KIF4A, EEF1A1, PRKACB, TKFC, MTRR, GAN, TP53I3, JADE2, RPS6KB2, TNFRSF12A, CSDE1, AKAP17A, TUBA1C, ITGA5, EPHB2, IPO4, RSU1, KIAA1217, SYNE3, MRPS9, RRP8, EML4, MPZL1, PRAF2, ITIH4, COLGALT1, PSMG4, ABHD11, ERBB2, UTP18, NDUFA3, TNS3, GIT1, PGM2, MRTFB, PATZ1, CCNB1, ALDOC, TBC1D2, ALDH1A3, NKRF, RPL8, PPID, RPL10A, EXOSC3, HDDC2, FXN, PWP2, MEX3D, RAD23B, RPS19, TRIM28, ZCCHC7, TOMM34, UVSSA, SULT1A1, SUGP2, FHIP2B, DKK1, DCAF5, LIN54, RNF213, ECE1, AP1M2, ANO10, NHLRC2, SLC1A5, SELENOS, FSAF1, NDUFS2, MLXIP, SELENOK, CCDC59, ATL2, USP3, PLA2G15, CEP350, KRT82, ITSN1, PSPH, FHL2, MYO5C, TMEM263, RPL28, CDA, RAB3GAP2, KRT36, PNPT1, WDR89, RB1, SRM, ROCK2, NOP16, SH3BGRL, SERPINC1, ZNFX1, IFT54, ASAP2, B4GALT5, RGP1, CTNND1, STARD10, CD47, LMF2, ZNRD2, GLIPR2, ATP5IF1, LONP1, EIF4A2, GPRC5A, AHNAK, VAMP4, ZNF460, STXBP1, CACHD1, SEC22B, SDC1, HK2, RIPK4, SERPINB8, RASSF1, PPFIA1, API5, UBE2C, EDRF1, COA5, GFOD2, LLGL2, NAA10, OAS3, APOO, RNF220, PXYLP1, MMP14, HMGXB3, PFDN2, SPEN, EXOSC1, ATP5F1A, IFT25, TEX10, LRCH4, SEC24D, PABPC4, MPHOSPH10, NOL10, ARHGEF11, PCBD2, RCOR2, GCLM, PDE5A, CAP1, SCARA3, THAP4, ARHGEF40, SAV1, CENPT, RPAIN, UTP6, NSUN6, PES1, MAT2B, FLNA, GMPS, BLOC1S4, ALKBH2, SPDL1, ATP5F1E, CYB5B, MAPKAP1, PELP1, HNRNPF, RBM42, DCUN1D3, WDR75, SACK1B, PRCP, MELTF, CPPED1, SERPINB5, PTPRG, DPM3, RAB23, HLA-E, NEBL, PTGR1, PARP9, HS1BP3, SLC38A1, APOBEC3F, ARFGAP3, SPTLC2, ZC3H8, FBXO4, PHF1, CHMP2B, PACS1, NSFL1C, COQ8A, KRT16, CTSV, LMAN2, PCBP1, SPECC1L, YAE1, CYP51A1, DDX54, SLC2A8, SMPD2, ASAH1, MAGED2, DPP7, SLC6A6, SDHAF3, UTP3, CA13, FARP1, ABLIM3, FASTKD2, POR, TSEN2, ABCD1, CBX3, NGFR, NUB1, WASHC2C, DYNC1LI2, H1-4, NIT1, CARNMT1, LAMC2, HOOK3, GGCT, DTWD1, VCAN, SAMD9, WDR46, MRPL47, PTPN12, RAB3B, METTL17, CIT, UBE2D1, DBI, RPL13, RETSAT, CUL9, EPHA2, H3-7, GM2A, ABCB6, CHLSN, RNF11, GRWD1, RLIG1, ACSL1, CNN3, DDX46, UAP1L1, MORC4, MLEC, CYBA, TACSTD2, SNX21, RHOC, EIF4A1, RRP9, SEMA3B, NANS, COA7, RPS9, FKBP5, PARD6B, CAV1, NAB2, SPATA20, NDUFC2, HGH1, SVIP, TRDMT1, VPS37B, NCOR1, PLEC, NDUFA5, EEF1AKMT1, RGS3, GAPDH, FUCA1, RPS6KA3, ZNF845, ALDH3B1, TACC1, MICALL2, LANCL1, SMARCA1, CLDN7, EHHADH, DAAM1, TMEM65, CHMP4C, CKB, TRIP13, RBMS2, MIX23, NOL8, PLEKHO2, SLFN5, DPYSL2, TAGLN2, POLR3G, PDXP, DNAJC5, RPF2, HYPK, EFHD2, MAPK3, PPP3CA, RBM4B, PALLD, PARP12, TSPYL1, GRPEL1, ANP32B, PIK3AP1, TACC3, EBNA1BP2, CD151, PSME3, NCAPD2, ZNF646, CRYBG3, PACSIN2, SH3BP4, EXOSC6, NT5C2, APP, RBP7, LIPE, WDFY3, TGFB1I1, SERPINA5, DNAJA4, H2AZ1, RPS19BP1, SLC23A2, UTP14A, ASF1A, RNF185, LAMP2, TNFRSF10B, PRCC, TPK1, RIC1, INPP1, CCDC186, PALS1, HMMR, LYAR, ALG11, HDIP1, CLN5, PHLDB1, SNX16, JCAD, SLC5A6, ABT1, KYAT3, SLC67A1, SLC2A3, RAB3A, SYNGR3, PPA1, RPL15, RIOK3, IRS2, CYTH1, KIF23, RFC4, TSEN54, CARM1, OSGEP, PLEKHA2, RPL18, FABP5, CFAP298, EMC7, SRP19, LMO7, PRKCA, ORC6, PPP1R2, LZTS2, HEATR1, POGLUT3, ALDH1B1, MAGT1, ALG2, DYNC1H1, RPL19, HYI, SSH2, L1CAM, RPF1, FNBP1, SELENOO, MCAT, CUL4B, CTU1, LAS1L, CCND3, SHCBP1, DTX3L, NAGK, PEA15, MICAL1, LYRM7, SLX9, WDR62, PCGF2, KANK1, BLM, RBPMS, ADD1, MRPS27, ZYX, TRIM38, NOL7, SACK1H, DDX52, F2, ANXA3, PARD3, PYGL, CAPN7, KIRREL1, SGK3, EPHX1, ADAT2, PLS1, LARS1, UBE3D, RP2, TUBB2B, PRNP, RPL4, DFFB, NOP14, WDR43, RBX1, IBA57, KIFC3, LGALS1, BMS1, CISD1, MRPL39, UBE2R2, NQO1, SGMS1, CCDC25, SHMT2, BORCS5, GPX8, ITGB1, IRGQ, REPIN1, RWDD4, MAT2A, FEM1B, ARHGEF3, MYH9, HOXB7, ARPIN-AP3S2, DPP8, ESYT1, UBE2N, TNS1, ABLIM1, SLC31A1, H1-0, CLN6, SUCLG2, UBE2H, ABCF2, ZBTB43, TIMM17A, PRMT1, CBR4, HUWE1, NCEH1, DDX55, PDS5A, TAOK1, CORO1B, TRIAP1, TRABD, PFN2, MSX1, RPL10, ASF1B, CD99, MAP2K3, AK3, UTP4, SLC29A2, GNAI1, NAXD, CBX6, CUEDC1, IKBIP, BCLAF1, PTCD2, WDR12, S100A11, SF3A2, RAPH1, RPS17, BZW2, MAGI1, SORBS3, HSPA13, NDUFC1, AXL, RPP25L, FHIP2A, MRPS17, EOGT, SLF2, DMXL1, TBC1D17, GCAT, RALB, KRT8, RRS1, MRPS35, CNBP, LASP1, PSME1, UBR1, TANK, SUN2, GABARAPL1, PBK, TIMP2, IGF2R, CDC45, ANP32A, TBC1D5, LRRC8A, STK4, CTNNAL1, CHD7, CD276, TBL3, CKS1B, RPL3, BUD23, GALK2, RNF170, SDF2, SCPEP1, SHC1, SLC25A19, RPS2, SERBP1, RIGI, GALNT7, ADIRF, STARD13, VASP, GSK3B, ABCC2, TMPO, DCAF13, SOCS6, STING1, SLC20A1, MRRF, ZNF12, HSPB8, HABP4, ISG15, TIAM1, ENPP1, INTS14, NTHL1, FBL, CMSS1, FAS, SUPT16H, YLPM1, CASP7, FARSB, SERPINE2, SETD7, PRKCD, MRPL52, CORO1C, SOX13, CANT1, ADAM10, NDUFAB1, PFDN4, IL18, OXCT1, SOAT1, KNOP1, HDAC6, TRIM68, PLEKHH2, P3H1, SLC35F6, POLR2H, A1BG, LSM11, ATP1B1, SURF6, PDK1, PLOD1, PLCD3, LYRM1, AP1S3, FAM114A1, C1orf174, CCNB2, ARHGEF10, ENOSF1, HMGN1, FBXO2, DNTTIP2, POLR3D, PXMP2, ALDH5A1, NCAPG2, PSMB10, PSMD11, RBM23, NCAPH, SEC14L2, RELL1, RAP2A, RAD18, KANK2, NDUFAF2, MDH2, PAWR, VSIR, ORMDL3, AGPAT2, ERLEC1, CEP97, GNPTAB, PACSIN1, GMIP, PML, PLAUR, PLS3, RHOQ, XYLT2, ALDH2, PFKL, PYGB, RELCH, PHACTR4, FANCE, TXLNG, DDX39A, MTM1, CDC42EP2, PALM2AKAP2, PHACTR2, ULBP2, VPS13B, OTUD5, MICA, MED19, ATP5ME, KIF21A, NOL6, UNC13D, HNRNPA1, DNASE2, ACOT13, SLC1A1, EMC3, RAB43, GPHN, SERPINB9, RBM26, FOXO1, LPP, NME1-NME2, SLC39A14, PRAG1, PTK7, SRGAP1, DNAJB5, NFATC2, BLVRB, KIF13B, GTF3C2, GSTT2, RUVBL1, ANLN, MMACHC, SCAMP2, HDGF, KRR1, DAG1, ANGEL2, CSRP1, TBCEL, POLE3, CCDC134, RCC1, BBC3, CAVIN3, GTPBP4, ARF4, AP3S1, CRABP2, PDLIM5, RNF13, SH3KBP1, SNU13, NUDT3, BCL7B, DSG2, CDH3, NDUFAF3, MRPS6, HPS3, AATF, VPS13C, HELZ2, SNX25, RBM38, ERCC4, UBR3, USP47, CYP2S1, PDP1, ZFYVE21, MOSPD1, PAM, ATP11A, FHL1, RPL11, FLNB, JUNB, RPS5, AGFG2, RMP64, ALDH4A1, UBASH3B, EFCAB14, ARPP19, ZNHIT2, RABGGTB, VAMP3, UBL5, ANKRD13A, JUN, ZER1, ANXA5, KLF4, GPC1, DFFA, PRR11, YBX3, FAM120B, DPYSL4, FNDC3B, CBX2, GOLGA4, ZSCAN21, THOP1, LMNA, RPS6, TMEM259, THBS1, TNIK, CBLB, TRAP1, TBC1D10A, RASSF2, PPP2R2A, MARS2, SLC25A40, CD109, UQCC6, NECTIN2, ESAM, STK38, ORMDL2, CPNE2, PTPRA, DPH1, SSBP1, IDH1, U2AF1, STAU1, STX7, SLC4A7, UCK2, SLC25A32, TTC7A, CLYBL, RPS6KA5, TGFBRAP1, ARHGAP35, CAPG, CHDH, CBR3, ZKSCAN4, DGKA, DBNL, PCLAF, ZBTB10, DPYSL5, ADD3, GBF1, TIMM8B, ANKZF1, MRPS15, CRIP2, HDHD5, PPP1R13L, GNL3, TNFRSF18, NT5DC3, AIFM2, GEMIN7, UTP25, UTP15, NOTCH3, NCS1, SNX7, NAF1, KSR1, MOSPD2, NSD3, FGF2, GPX1, SORT1, AASDHPPT, CRACR2A, IMP3, TMED8, ZNF146, RAB3GAP1, NEK6, ACOT9, MAP3K5, PCYOX1, RPS13, PTGR3, RPLP1, UBN2, APEX1, RTN2, AMMECR1, RALGPS2, CLPX, ACTN1, NLE1, FAM107B, NCAM2, NGRN, FZD6, MAP1B, MEAK7, POLR3E, AAK1, MROH1, EIF2AK3, LIMD2, STX4, GJC1, EPHB4, PTGES2, MRM3, TRAM1, SLC25A12, TRIM44, PM20D2, PLOD3, HOMER1, SPECC1, RPL27A, CYP24A1, MYADM, BCAT2, PTPN9, AKR1A1, PON2, FER, ELOB, SNX9, GEMIN8, LACTB2, FBXW9, PRKAG2, APLP2, ZNRF1, HSPG2, RACK1, CUL7, GOPC, SNTB1, GOT1, RAD54L2, POLB, DNAJB14, TGM2, MLX, S100A10, SNCG, ITPRIP, AKR1C3, F2RL1, HOXB8, LENG8, UBE3A, SGTB, CSRP2, HYCC1, RPS3A, CRLF1, ADA, POLR3A, WIPI1, FRA10AC1, CASP3, IQGAP1, NCAPH2, UQCR10, GRHL1, NAP1L1, ZSWIM8, DHODH, MUTYH, DDA1, ERF, CAST, OSMR, GSDME, PPIC, IGF2BP3, SACK1D, STK39, ACVR1, PCBD1, BNIP2, MPP2, PDCD11, ZNF503, DRG1, RIOX2, AHCY, MYBL2, RAB21, LPIN3, CAD, DHRS1, NIPSNAP1, DYM, TSTD2, CCDC9B, LBR, CAP2, GEMIN4, CHCHD4, CCDC86, HSPA2, SHOC2, G6PD, SMC4, UPP1, KCTD9, MRTO4, MARVELD3, EMC2, LGALS3, ARL8A, C19orf53, MDN1, CFAP97, PSAT1, DCTPP1, MYBBP1A, CD44, EIF4H, SERPINH1, KIF20A, DNAJC3, TPRKB, EPS8, SAAL1, WDR36, CDK6, PHF2, HLA-B, DUT, DDX19B, SET, OPTN, C19orf33, MTAP, RPS10, SEC14L1, PDPK1, SSH3, CENPI, MCM4, DIMT1, FLNC, NFIX, FN3K, RPL23, ITM2C, RAP1B, TOR4A, VSNL1, DNAJC13, OAT, MSANTD2, TXNL4A, PMPCA, PPAN, PSD3, GORAB, PLCB3, DGLUCY, SPOP, EHBP1L1, ATRN, STOML2, PCK2, NISCH, MAP2K2, DDX39B, PSRC1, HTATSF1, INAVA, STAU2, RPL14, GFPT1, PLCD1, NPM3, MAOB, SGPL1, CRAT, PLEKHF2, SLC38A2, TIMM13, RRP15, NPTN, FIS1, ANKIB1, TMEM43, SAMHD1, SEC24A, LRRFIP1, DUS1L, C1QBP, IMP4, STXBP3, PCYT2, NEK1, LAMB3, SLC25A20, FOXC1, NOL11, CDS2, CTSZ, TSR1, POLR1C, ACTR1B, GGA2, PPA2, CAAP1, BCL2L12, TAP2, CERS6, SH3BGRL3, DNAJB4, MYO5B, TATDN3, SIRPA, NDUFB1, PPP2CA, CDC42BPB, PRORP, ATG3, LGALS8, RAB5B, CAMK1D, METTL2B, RNF141, ZCCHC3, LTA4H, SHB, MECR, PLK1, ATP5PO, CD82, METTL18, RRBP1, ZCCHC9, RDH13, HCFC1, EXOSC9, TOP1, VWA3B, ARHGAP29, QTRT1, NADK2, SPPL2A, LRRFIP2, URB2, GALNT10, LGALS3BP, RAB5A, SLC75A1, IMPA1, DCUN1D5, CDC20, GOSR2, MRPL51, PTPN1, ARMC8, THADA, STK10, NCAPG, HNRNPDL, SYNE2, TMEM50B, MUL1, RHOBTB3, DCAF16, DENND4C, TUBB2A, LNPK, TTLL12, DDX47, RBL2, PPP1R18, MAX, CCDC51, TIA1, SRRM1, OSBPL5, BICD1, DDX10, IVNS1ABP, SGMS2, MRM1, HADHB, ACOT7, DDX49, FOXRED1, GLUL, RPL7L1, ARMC10, LAMP1, B2M, PUM2, NARS2, VRK1, COG3, MYH14, GTPBP3, EIF4EBP2, HOXB9, SECISBP2L, CPOX, EMC1, ORC2, HLA-A, GALT, BLTP1, CYB5A, MXRA7, ATF6, RPL9, TRMT11, ITGA3, H2AC21, SERPINB1, SMCHD1, RAD23A, EPB41L5, GPN3, AP1S2, SASS6, CRTAP, AKAP12, CGNL1, ZFAND3, PICK1, FAM171A2, TMOD1, HARS2, HADHA, PPAT, CTTNBP2NL, JPH1, PKM, EEF1A2, MYL9, AFP, SUMO2, UBTD1, HAUS1, TUFM, CAPN1, PUM3, OXR1, C8orf33, NDUFAF5, ATAD3B, RIDA, SFXN3, NCOA4, CXADR, CENPF, PXMP4, OTUD6B, ADISSP, TANC1, TIGAR, ACAP2, SMARCA2, POLR3H, RSL24D1, GDPD1, CLU, GALNT5, IQGAP2, RAC2, SEC23A, MRPS18C, CGGBP1, LEPROT, ASB9, HMCES, SSRP1, LSM7, SCAPER, PRPS1, GEMIN6, CNN2, BAK1, MRPS26, ARFGEF1, TERF2IP, PI4KA, FUCA2, OTULINL, PPP1R14C, ACAD10, CALCOCO2, SMIM12, C18orf21, ANXA6, MRPL12, PARVA, CYP4F22, SNRPF, GLI2, ERAP1, PTP4A2, CDC42, CRYM, CORO2A, NIPSNAP3A, GRB10, PI4KB, PDLIM3, PTGR2, USP7, OGFR, TRAM2, ZC3H15, PDZD11, PFKM, OSBPL3, GON7, MRPL13, PDLIM7, TBC1D13, EHD2, THEM6, SNTB2, ANKRD52, DDX28, GLG1, EXOSC2, MCCC1, STK17A, PALM3, TRMT2B, RBP1, TNFAIP2, SIK2, DCLK2, TMED5, PNO1, MICALL1, TIMCC, ACOT8, ARFGEF3, MAP2, NHS, SFXN4, WDR74, BRIX1, GCA, CNIH4, CD63, ASPM, QTRT2, EIF3H, RACGAP1, SORD, ZC3HAV1L, SH3GL1, TTC33, MYH10, GGH, MPP7, ENPP4, NAA15, MIPEP, NUF2, UQCC4, NDFIP1, TERF2, CHST12, NOC2L, UBR4, TTI2, DGKQ, SNRPE, CHKA, KIF2A, ONECUT3, EGFL7, RUNX1, DIAPH3, MRPL30, ANKRD10, PA2G4, PLXNA1, ARHGAP5, NDUFAF7, CYB5R3, CCDC90B, FLG2, SENP3, ALCAM, THAP11, PTGFRN, DDX21, DAP, PRMT9, NFIA, EVPL, RAP1GAP2, RBMXL1, UTRN, CHST14, MYL12A, DCP2, RAB25, BANF1, RCL1, EMC8, CBX5, ADIPOR1, STRAP, C6orf120, TRIM2, GTSE1, TMEM242, HNRNPR, QKI, TMEM51, CCDC47, SUMF1, AHR, CRNKL1, E2F6, ABR, GDAP1, KARS1, SLC12A9, MDM4, IGSF3, CCT4, MBNL2, UBXN2B, TNS4, MTUS1, C12orf57, BOP1, ZFYVE16, URGCP, ARAP3, CTSD, ALAD, TUFT1, BCCIP, LZTFL1, PDCD2L, RPRD1A, LETM1, MBTPS2, EXOC7, SUFU, LTO1, RPL37A, CDC42BPA, USP40, RPS3, CRELD1, CHORDC1, TRIM21, MISP, GPR107, MBOAT1, GNE, CLIC3, SYNGR1, SLC4A2, HSPD1, IGFBP6, RPP14, NEDD4L, IMPDH2, NDUFS8, GART, PGAM5, NPEPL1, UCHL5, DCXR, ALDH18A1, ITPRID2, CHAC2, SGPP1, RO60, VAMP8, MBOAT2, RPL31, NIFK, SNX1, MICAL2, AP4B1, APOBEC3C, MYOF, MEX3C, CCND1, MRPS22, FCF1, GNG7, ACBD7, PARP14, SPTAN1, UBE2E1, ZNF484, TOM1L2, LRRC42, VANGL1, TAF1C, REEP3, MYL6, ITGA2, GTF2H5
Column: 41467_2022_29309_MOESM6_ESM.xlsx-Sheet1-Supplementary_Data_3_Proteins_differentially_expressed_in_Pum1-_-_HCT116_cells
Caption: a standard cut-off for TMT mass spectrometry because its data are nonlinearly compressed; Fig. **3**  Supplementary Data 3

Paper: PMC8956581 (part 4 of 4)
